Paper: PMC8126782
Source: Rummagene, which extracts columns of genes from supplementary tables. Genes are given as human symbols even where the study used another organism, and not in the table's order.

Column: pnas.2102050118.sd02.xlsx-2A-Number_of_cells-Cluster; pnas.2102050118.sd02.xlsx-2B-Fraction_of_cells-Cluster
Genes (11): BBS9, C12orf57, C2, C3, C4A, C5, C6, C7, C9, PLAC8, SUPT20H

Column: pnas.2102050118.sd03.xlsx-Up-genes-gene
Genes (298): ADIRF, AHCY, AHNAK2, AKR1B1, AKR1C1, AKR1C2, AKR1C3, AMIGO2, ANGPTL4, ANLN, ANP32E, ARHGAP11A, ARL6IP1, ASPH, ASPM, ATAD2, ATP5F1D, AURKA, AURKB, AVPI1, B4GALT1, BAG2, BMP1, BST2, C1orf56, C3, CALD1, CAVIN2, CCDC80, CCL20, CCN1, CCNA2, CCNB1, CCNB2, CD82, CD9, CDC20, CDCA2, CDCA3, CDH3, CDK1, CDKN3, CEBPD, CENPA, CENPE, CENPF, CEP55, CES1, CHCHD10, CKAP2, CKAP2L, CKS1B, CKS2, CLDN7, CLIC3, CLSPN, COA6, COL17A1, COL4A1, COL8A1, COXFA4L3, CRIP2, CSF3, CST3, CSTA, CTSC, CTSD, CUL4B, CXCL1, CXCL2, CXCL3, CXCL8, CYC1, CYCS, DBF4, DCN, DDIT4, DEPDC1, DHRS3, DIAPH3, DKK1, DLGAP5, DMKN, DNAJA1, DSC2, DSG3, DUSP1, DUSP23, DUSP6, EGR1, EPCAM, EPHX1, EREG, F12, FABP5, FAM111A, FAP, FBLN1, FBXO2, FBXO32, FDPS, FGF2, FGFBP1, FLNB, FN1, FOS, FOSB, FTH1, FTL, FXYD3, FXYD5, GFPT2, GLIPR1, GLRX, GNG11, GSN, GTSE1, H1-1, H1-3, H1-5, H2AC20, H4C3, HES4, HMGA1, HMGB2, HMMR, HNRNPH1, HPCAL1, HSP90AA1, HSPA1A, HSPB1, HSPD1, HSPE1, HTRA1, ID1, ID3, IER2, IFITM2, IGFBP7, IL18, IL1B, IL32, INHBA, IRF6, ITGA5, ITGB4, ITGB6, JUNB, KANK4, KIF14, KIF20B, KIF23, KNL1, KNSTRN, KPNA2, KRT14, KRT16, KRT5, KRT6A, KRT6B, KRT8, KRT81, KYNU, LAD1, LAMA3, LAMB3, LAMC2, LGALS1, LGALS3, LRRC75A, LSR, LY6E, LY6K, LYAR, MAD2L1, MAL2, MAP1B, MCL1, MED24, MFGE8, MISP, MKI67, MLLT11, MPZL2, MRPL4, MT1E, MUC1, MXD4, MYC, MYL6, MYL9, NAMPT, NAV1, NCAPG, NDC80, NDRG1, NEK2, NMU, NOP56, NQO1, NUCLEOLIN, NUDC, NUF2, NUPR1, NUSAP1, ODC1, P4HA2, PCNA, PDZK1IP1, PERP, PHGDH, PHLDA2, PI3, PIR, PLAU, PLK1, PLOD2, PMEPA1, PNRC1, POSTN, PRC1, PRDX5, PRMT1, PRR11, PRXL2A, PSAT1, PTGES, PTPRF, RAB38, RABAC1, RHOD, S100A14, S100A2, S100A3, S100A4, S100A6, S100A8, S100A9, S100P, SAA1, SAA2, SACK1D, SAT1, SELENOM, SERPINB1, SERPINE1, SERPINE2, SGO2, SH2D2A, SH3KBP1, SLC20A1, SLC26A2, SLC43A3, SLPI, SMC4, SNCG, SOD2, SOX4, SPARC, SPRR1B, SPRR2D, SRGN, STEAP1, SYT8, TACC3, TACSTD2, TAGLN, TFPI, TGFBI, TGM2, THBS1, TIMP1, TIMP2, TIMP3, TMEM132A, TMEM238, TMSB4X, TNC, TOMM40, TOP2A, TP53I3, TPM1, TPX2, TUBA1A, TUBA1C, TUBB4B, TXNRD1, TYMP, TYMS, UBALD2, UBE2C, UBE2S, UBE2T, UPP1, UQCC3, VCAN, YIPF5, ZWINT

Column: pnas.2102050118.sd03.xlsx-Down-genes-gene
Genes (664): ABRACL, ACADVL, ACAT1, ACAT2, ACBD3, ACLY, ACTB, ACTG1, ACTN1, ACTN4, AHNAK, AHSA1, AK1, AKAP9, ALYREF, AMIGO2, ANAPC15, ANGPTL4, ANKRD11, ANP32E, ANPEP, ANXA1, ANXA2, ANXA3, AP2B1, APLP2, APP, ARF4, ARL6IP1, ARLN, ARPC3, ASPH, ASPM, ATAD2, ATF4, ATP1A1, ATP1B1, ATP5F1D, ATP5MF, ATP6V1E1, ATP6V1G1, AVPI1, BASP1, BAX, BAZ1B, BBLN, BCAP29, BIRC5, BLVRA, BLVRB, BOD1L1, BRI3, BTG1, BTG3, BUB3, C12orf75, C19orf33, C1orf35, C8orf33, CACYBP, CALD1, CALM2, CALU, CAMK2N1, CAP1, CAPG, CAPN1, CAPNS1, CARHSP1, CARS2, CAV2, CAVIN3, CBX1, CBX5, CCDC59, CCDC85B, CCNB1, CCND1, CD151, CD59, CD63, CD81, CD9, CDC20, CDK2AP2, CDK4, CDK6, CDKN3, CEBPB, CEBPZ, CENPF, CENPW, CEP170, CFL1, CHCHD10, CHCHD3, CHLSN, CHMP2A, CHORDC1, CIAO2B, CKLF, CKS1B, CKS2, CLMB, CLNS1A, CLTB, CMSS1, CNN2, COA6, COL17A1, COL4A2, COMT, COPB1, COPE, COPS8, COPS9, COX20, COX6C, COX7A2, CPNE3, CSF3, CSRP1, CST3, CSTA, CTSB, CTSC, CTSD, CTSL, CTSZ, CTTN, CXCL2, CXCL8, CYB5A, CYB5R3, CYCS, DAAM1, DBN1, DCAF13, DCTPP1, DCUN1D5, DDA1, DDIT4, DDX18, DDX21, DDX39A, DEGS1, DEK, DESI1, DHCR24, DHCR7, DHRS7, DKC1, DMKN, DNAJA1, DNAJB6, DNAJC15, DNAJC9, DNMT1, DNTTIP2, DSG2, DSP, DST, DSTN, DTYMK, DUSP1, DUSP23, DUSP4, DUT, DYNC1I2, EBNA1BP2, EBP, ECI1, EDF1, EFHD2, EFNA1, EGFR, EIF3A, EIF3B, EIF3J, EIF3M, EIF4A2, EIF5, EIF5B, ELOC, ELOVL1, EMG1, EMP3, EPRS1, ERGIC1, ESF1, ETHE1, EXOSC8, EZR, F3, FABP5, FADS1, FAM114A1, FAM162A, FAM177A1, FAM50A, FASN, FBLIM1, FBLN1, FDFT1, FDPS, FDX1, FERMT1, FHL2, FLNA, FLNB, FN1, FNDC3B, FOS, FSTL3, FTL, FXYD5, GADD45A, GALNT2, GANAB, GAS6, GGCT, GIPC1, GMNN, GNAS, GNG12, GNL3, GNPNAT1, GOPC, GPATCH4, GPRC5A, GRINA, GRN, GSTK1, GSTO1, GSTP1, GTF2H5, H1-10, H2AJ, H2AZ1, H4C3, HACD3, HIF1A, HLA-A, HLA-C, HLA-E, HMGA1, HMGA2, HMGB1, HMGB2, HMGB3, HMGCS1, HMGN2, HMOX2, HNRNPA2B1, HNRNPAB, HNRNPD, HNRNPDL, HNRNPH3, HNRNPU, HOMER3, HP1BP3, HSP90AA1, HSPA1A, HSPA5, HSPA8, HSPD1, HSPE1, HSPH1, HTRA1, ID1, ID3, IDI1, IER2, IER3, IFI27L2, IFITM2, IFITM3, IFT25, IGFBP6, IGFBP7, IKBIP, IL18, IL32, ILK, IPO7, IQGAP1, IRF2BP2, ISCU, ISOC2, ITGA6, ITGB1, ITGB4, ITM2B, IVNS1ABP, JAG1, JOSD2, JUN, JUNB, JUND, KDELR2, KLF6, KPNA2, KRT10, KRT14, KRT5, KRT6A, KRT7, KRT8, KRT81, KRTCAP2, KYNU, LAMA3, LAMB3, LAMC2, LAMP1, LAMTOR2, LAPTM4A, LAPTM4B, LDHA, LDLR, LGALS1, LGALS3, LIMA1, LITAF, LUZP1, LY6E, LY6K, LYAR, LYPLA1, MAD2L1, MANF, MAP1LC3B, MAP7D1, MAT2A, MBOAT2, MCL1, MCM7, MCRIP2, MDH1, METRN, MFSD12, MGST3, MICOS13, MIF, MKI67, MORF4L2, MRPL13, MRPL15, MRPL16, MRPL17, MRPL32, MRPL33, MRPL34, MRPL4, MRPS18C, MRPS21, MRPS33, MRTO4, MSMO1, MSRB2, MT-ATP6, MT-CO2, MT-CYB, MT-ND2, MT-ND3, MT-ND4, MT-ND4L, MT-ND5, MT-ND6, MT1E, MT2A, MTIF3, MVD, MYBL2, MYC, MYH9, MYL12A, MYL12B, MYL6, MZT1, NAA38, NAP1L4, NASP, NAV1, NDUFA1, NDUFA13, NDUFAF8, NDUFB1, NDUFB3, NDUFB4, NDUFC1, NFKBIA, NICOL1, NIFK, NME4, NNMT, NOP16, NOP56, NOP58, NPC2, NPDC1, NPM3, NQO1, NR2F6, NT5DC2, NT5E, NUCKS1, NUCLEOLIN, NUDC, NUPR1, NUSAP1, NXT1, OAT, OCIAD2, ODC1, OPTN, ORMDL2, P4HA2, PAFAH1B3, PALLD, PCBD1, PCLAF, PCNA, PDLIM1, PDLIM7, PDPN, PDXK, PDZD11, PEA15, PERP, PFDN1, PGLS, PGP, PHF19, PHLDA1, PHLDA3, PHPT1, PITX1, PKP3, PLAU, PLAUR, PLEC, PLEK2, PLOD2, PMEPA1, PNN, PNP, PNRC1, POLD4, POLR1D, POLR2G, POLR3K, POMP, PON2, POP7, PPDPF, PPIC, PPP1R14B, PRC1, PRDX1, PRDX5, PRELID3B, PRMT1, PRNP, PRP4K, PSAP, PSIP1, PSMA4, PSMB1, PSMC2, PSMD2, PTGES, PTP4A1, PTPRF, PTS, PTTG1, PTTG1IP, PYGB, PYGL, RAB32, RABAC1, RAC2, RAD23A, RALA, RANBP1, RBBP7, RBCK1, RBIS, RBMS1, RBX1, RCN1, REEP5, REX1BD, RHEB, RHOD, RNASEH2C, RND3, RNF126, ROMO1, RPA3, RPL22L1, RPS27L, RRAS, RRBP1, RRM2, RRP15, RRP1B, S100A10, S100A11, S100A13, S100A14, S100A2, S100A6, SAA1, SACK1A, SAT1, SBDS, SCD, SDC1, SDC4, SDF2L1, SEC62, SELENOM, SELENOS, SERINC2, SERINC3, SERPINB5, SERPINE1, SERPINE2, SERPINH1, SFN, SFPQ, SFRP1, SH2D2A, SH3BGRL3, SH3KBP1, SHARPIN, SINHCAF, SKA2, SLC20A1, SLC25A37, SLC26A2, SLC38A1, SLC38A2, SLC39A4, SLC3A2, SLC52A2, SLC7A5, SLIRP, SLK, SLPI, SMC1A, SMC2, SMC3, SMC4, SMIM30, SNRPA1, SNRPB2, SON, SOX4, SPATS2L, SPCS2, SPINT2, SPTBN1, SQSTM1, SRSF7, SSBP1, SSRP1, STIP1, STK17A, STMN1, STMP1, SUPT16H, SYT8, TAF10, TAF1D, TAGLN, TAGLN2, TBCB, TCEAL9, TCOF1, TDG, TECR, TFDP1, TGFBI, THBS1, TIMM10, TIMM17A, TIMM8B, TIMP1, TK1, TLE5, TMEM106C, TMEM141, TMEM160, TMEM230, TMEM50A, TMOD3, TMPO, TMSB4X, TMX2, TNFAIP3, TNFRSF12A, TNFRSF1A, TNIP1, TNS4, TOMM40, TOMM5, TOP2A, TP53I3, TPM1, TPM4, TPX2, TRA2B, TRAM1, TRAP1, TRAPPC1, TRAPPC4, TRIP6, TRMT10C, TSC22D1, TSPO, TUBA1A, TUBA1B, TUBA1C, TUBA4A, TUBB, TUBB4B, TUBB6, TUBG1, TXNDC9, TYMS, UAP1, UBB, UBC, UBE2C, UBE2S, UBE2T, UCHL3, UCK2, UFM1, UGP2, UPP1, UQCC3, VAMP8, VCL, VDAC3, VIM, VPS28, VPS29, WDR43, XBP1, XPO1, YBX3, YDJC, YIF1A, YIPF3, YIPF5, YWHAG, ZFP36L1, ZFP36L2, ZNHIT1, ZNRD2, ZPR1

Column: pnas.2102050118.sd05.xlsx-Cluster-specific_genes-C0
Genes (74): ANGPTL4, ANP32E, ASPH, ASPM, BAG2, BST2, CCL20, CCNA2, CCNB1, CCNB2, CDC20, CDCA3, CDK1, CDKN3, CENPE, CENPF, CES1, CKS1B, CKS2, CLSPN, CSF3, CUL4B, CXCL1, CXCL2, CXCL3, CXCL8, DEPDC1, DLGAP5, DNAJA1, DUSP23, EGR1, FABP5, FTL, GFPT2, GNG11, GTSE1, H4C3, HMGB2, HMMR, HPCAL1, HSP90AA1, HSPD1, IER2, KPNA2, MAD2L1, MCL1, MKI67, MLLT11, NCAPG, NQO1, NUCLEOLIN, NUDC, NUF2, NUSAP1, ODC1, PHGDH, PHLDA2, PLK1, S100A3, S100A4, SERPINE1, SH2D2A, SLC20A1, SMC4, SRGN, STEAP1, TACC3, TIMP1, TOP2A, TXNRD1, TYMS, UBE2S, UBE2T, ZWINT

Column: pnas.2102050118.sd05.xlsx-Cluster-specific_genes-C1
Genes (34): ADIRF, AVPI1, CCNB1, CEBPD, CENPF, CTSD, DDIT4, EPCAM, FGFBP1, FOS, H4C3, HMGB2, HSP90AA1, HSPD1, HSPE1, KRT5, LY6E, LYAR, MAL2, MED24, MYC, NMU, NOP56, NUCLEOLIN, PCNA, PRXL2A, PTGES, S100A14, S100A8, S100A9, SLC43A3, SYT8, UBE2C, UPP1

Column: pnas.2102050118.sd05.xlsx-Cluster-specific_genes-C2
Genes (13): FDPS, ID3, KRT14, LAMA3, LAMB3, NUPR1, PLAU, S100A14, S100A9, SNCG, TGM2, TPM1, TUBA1A

Column: pnas.2102050118.sd05.xlsx-Cluster-specific_genes-C3
Genes (18): AURKB, CDK1, CLSPN, FAP, FN1, H1-1, H1-5, H2AC20, H4C3, LAMA3, LAMB3, LAMC2, PCNA, TAGLN, TGFBI, TGM2, TPM1, UBE2C

Column: pnas.2102050118.sd05.xlsx-Cluster-specific_genes-C5
Genes (46): AHNAK2, CDH3, CLIC3, COL17A1, DHRS3, FAP, FBXO2, FLNB, FN1, GLIPR1, GSN, ID3, IGFBP7, IL32, INHBA, ITGB4, ITGB6, KANK4, KRT6A, KRT8, KRT81, LAMA3, LAMB3, LAMC2, LGALS1, MAP1B, MYL6, MYL9, NUPR1, PERP, PMEPA1, PRDX5, PTPRF, RABAC1, S100A2, SNCG, SOX4, TAGLN, TGFBI, TGM2, TIMP3, TMSB4X, TNC, TP53I3, TPM1, TUBA1A

Column: pnas.2102050118.sd05.xlsx-Cluster-specific_genes-C6
Genes (27): CLDN7, COXFA4L3, FN1, FXYD3, FXYD5, HSPB1, ID3, IGFBP7, IL32, INHBA, IRF6, KRT14, LAMA3, LAMC2, LSR, NDRG1, PERP, RABAC1, RHOD, S100A14, SAA1, SLPI, SOX4, TACSTD2, TIMP3, TMEM132A, TUBA1A

Column: pnas.2102050118.sd05.xlsx-Cluster-specific_genes-C7
Genes (31): AKR1B1, AKR1C2, AKR1C3, ANGPTL4, ASPH, BST2, CCN1, CES1, CUL4B, CXCL1, CXCL8, DUSP1, DUSP23, EGR1, FTL, GFPT2, GNG11, HPCAL1, IL1B, ITGA5, MLLT11, NQO1, S100A3, S100A4, S100A6, SAT1, SERPINE1, SH3KBP1, SLC26A2, SRGN, TIMP1

Column: pnas.2102050118.sd05.xlsx-Cluster-specific_genes-C8
Genes (9): B4GALT1, FN1, ITGB4, LAMA3, LAMC2, LRRC75A, PMEPA1, TGM2, TPM1

Column: pnas.2102050118.sd05.xlsx-Cluster-specific_genes-C9
Genes (52): AKR1B1, AKR1C1, AKR1C2, AKR1C3, ASPH, BAG2, BST2, CAVIN2, CCL20, CES1, CHCHD10, COA6, CSF3, CUL4B, CXCL8, DDIT4, DUSP1, DUSP23, DUSP6, EGR1, EPHX1, EREG, FOS, FTL, GLRX, HPCAL1, HSP90AA1, HSPD1, ID1, IER2, IFITM2, KYNU, LY6E, LY6K, MCL1, MED24, MT1E, NAMPT, NQO1, NUCLEOLIN, ODC1, PHGDH, PIR, PSAT1, S100A4, S100A6, S100A9, SLC20A1, SRGN, TFPI, TIMP1, TXNRD1

Column: pnas.2102050118.sd05.xlsx-Cluster-specific_genes-C10
Genes (63): AMIGO2, ANLN, ARHGAP11A, ARL6IP1, ASPM, AURKA, AURKB, CCDC80, CCNA2, CCNB1, CCNB2, CDC20, CDCA2, CDCA3, CDK1, CENPA, CENPE, CENPF, CEP55, CKAP2, CKAP2L, CKS1B, CKS2, DEPDC1, DLGAP5, FN1, GTSE1, HMGB2, HMMR, HSPA1A, KIF14, KIF20B, KIF23, KNL1, KNSTRN, KPNA2, LAMC2, MKI67, NCAPG, NDC80, NEK2, NUF2, NUSAP1, PLK1, PMEPA1, PRC1, PRR11, SACK1D, SGO2, SMC4, TACC3, TAGLN, TGFBI, THBS1, TOP2A, TPM1, TPX2, TUBA1C, TUBB4B, UBALD2, UBE2C, UBE2S, YIPF5

Column: pnas.2102050118.sd05.xlsx-Cluster-specific_genes-C11
Genes (37): ADIRF, CD9, CLDN7, COXFA4L3, CSTA, CTSD, CXCL1, DSC2, DSG3, FGFBP1, FTH1, FXYD3, HSPB1, IL32, KRT16, KRT6B, LGALS3, MAL2, MUC1, PDZK1IP1, PERP, PI3, RHOD, S100A14, S100A6, S100A8, S100A9, S100P, SAA1, SAA2, SERPINB1, SLPI, SPRR1B, SPRR2D, TACSTD2, TMEM238, TYMP

Column: pnas.2102050118.sd05.xlsx-Cluster-specific_genes-C12
Genes (30): ATAD2, AURKB, CDK1, CLDN7, DMKN, FAM111A, FN1, FXYD5, H1-1, H1-3, H1-5, H4C3, HES4, ID3, IGFBP7, IL18, IL32, IRF6, KRT14, LAMA3, LSR, MAL2, MISP, PCNA, S100A14, SAA1, SLPI, TAGLN, TIMP3, UBE2C

Column: pnas.2102050118.sd05.xlsx-Cluster-specific_genes-C13
Genes (48): ANLN, ASPM, AURKA, AURKB, CCNA2, CCNB1, CDC20, CDCA2, CDCA3, CDK1, CENPA, CENPE, CENPF, CEP55, CKAP2, CKS2, DBF4, DEPDC1, DIAPH3, DLGAP5, DMKN, FXYD5, GTSE1, HMMR, IGFBP7, IL32, KIF14, KIF20B, KIF23, KNSTRN, LAD1, MAL2, MKI67, NUF2, NUSAP1, PLK1, PRC1, SAA1, SACK1D, SGO2, SLPI, TACC3, TAGLN, TIMP3, TOP2A, TPX2, UBE2C, UBE2S

Column: pnas.2102050118.sd05.xlsx-Cluster-specific_genes-C14
Genes (40): ATP5F1D, CD82, CEBPD, CLDN7, CSF3, CTSC, CTSD, CYC1, CYCS, DDIT4, F12, FABP5, FGFBP1, FOS, FOSB, FXYD3, H4C3, KRT5, LAD1, MAL2, MPZL2, MRPL4, MYC, PRMT1, PRXL2A, RAB38, S100A14, S100A8, S100A9, SAA1, SAA2, SERPINB1, SLC43A3, SLPI, SOD2, SYT8, TOMM40, UBE2C, UPP1, UQCC3

Column: pnas.2102050118.sd05.xlsx-Cluster-specific_genes-C15
Genes (17): AHCY, AVPI1, CEBPD, CHCHD10, DDIT4, FGFBP1, FOS, HNRNPH1, LRRC75A, LY6E, MAL2, MYC, PTGES, S100A14, S100A9, UBE2C, UPP1

Column: pnas.2102050118.sd05.xlsx-Cluster-specific_genes-C16
Genes (14): ASPH, CSF3, CXCL8, DUSP23, EGR1, FTL, HMGA1, HNRNPH1, LRRC75A, MCL1, MKI67, SERPINE1, SLC20A1, UBE2S

Column: pnas.2102050118.sd05.xlsx-Cluster-specific_genes-C17
Genes (60): AKR1B1, AKR1C2, AKR1C3, BMP1, C3, CALD1, CCDC80, CLIC3, COL4A1, COL8A1, CRIP2, CST3, CXCL1, CXCL3, CXCL8, DCN, DKK1, DUSP23, FBLN1, FBXO2, FBXO32, FGF2, FN1, FTH1, HTRA1, IGFBP7, INHBA, ITGA5, JUNB, KRT8, MAP1B, MFGE8, MXD4, MYL9, NAV1, NUPR1, P4HA2, PLOD2, PMEPA1, PNRC1, POSTN, RABAC1, S100A4, S100A6, SELENOM, SERPINE1, SERPINE2, SOX4, SPARC, TAGLN, TGFBI, TGM2, TIMP1, TIMP2, TMSB4X, TP53I3, TPM1, TUBA1A, VCAN, YIPF5

Column: pnas.2102050118.sd05.xlsx-Cluster-specific_genes-C18
Genes (15): BST2, CES1, CSF3, CXCL1, CXCL3, CXCL8, EGR1, FTL, H4C3, S100A4, SRGN, TGM2, TIMP1, TOP2A, UBE2C

Column: pnas.2102050118.sd05.xlsx-Cluster-specific_genes-C19
Genes (7): C1orf56, H1-5, KRT5, LRRC75A, MYL6, NUCLEOLIN, TGFBI
